Paper: PMC6708205
Source: Rummagene, which extracts columns of genes from supplementary tables. Genes are given as human symbols even where the study used another organism, and not in the table's order.

Column: 12866_2019_Article_1571.nxml--Group
Caption: The virulence genes distribution revealed a toxigenic diversity among B. cereus group isolates (Table **3**)  Distribution of different combinations of virulence genes in B. cereus group isolates in different groupsG1G2G3G4G5G6G7G8G9G10G11G12
Genes (7): BAG6 C6orf47 CLIC1 GPANK1 MSH5 PRB3 WHR1
